Paper: PMC11031396 (part 2 of 4)
Gene lists read by software from the paper's tables and supplementary files (Rummagene). Names were converted to human gene symbols, whatever the organism studied; row order is not kept.

Column: 43587_2024_607_MOESM4_ESM.xlsx-NK_M_VS_O-Unnamed_0
Genes (400): ABCF1 ACAP1 ACTB ACTG1 ADAMTS1 ADAMTS4 ADGRE5 ADIRF AHR AHSA1 ALOX5AP ANXA1 AOAH APOBEC3G APOE APOL6 AREG ARF4 ARHGDIB ARID4B ARL4A ARRDC3 ATF3 ATP1B3 ATP2B1 AZIN1 BAG3 BAZ1A BEX3 BHLHE40 BICDL1 BIN2 BIRC2 BIRC3 BNIP3L C11orf96 C1S C1orf56 C7 CACYBP CCL2 CCL3 CCL4 CCL4L2 CCL5 CCN1 CCN2 CCND3 CCNI CCR7 CCT2 CCT4 CCT5 CCT6A CD160 CD247 CD28 CD37 CD3E CD44 CD63 CD7 CD81 CD83 CD8A CD8B CDC42SE2 CDKN1A CDV3 CEBPZ CELF2 CENPF CEP78 CFL1 CHD1 CHD2 CHLSN CHORDC1 CIRBP CITED2 CKLF CLEC2B COL1A1 COL1A2 COL3A1 COL6A2 COL6A3 CORO1A CREM CRIP1 CRISPLD2 CRYAB CST7 CTR9 CTSW CXCR4 CXCR6 CYBA DCN DDIT4 DDX21 DENND4A DESI1 DNAJA1 DNAJA4 DNAJB1 DNAJB6 DOK2 DUSP1 DUSP2 DUSP4 DYNLT1 EFHD2 EIF2S2 EIF3J EIF4A3 EIF4G2 EIF5 EIF5B ELF1 ELL2 ELOVL5 EML4 ESYT2 ETF1 EVL EZR FAM107B FAM177A1 FBXO34 FCGR3A FCGRT FCRL6 FGFBP2 FGFR1OP2 FHL2 FKBP4 FKBP5 FN1 FOSB FRMD4B FTH1 FTL FUS FXR1 FYB1 G3BP2 GBP1 GBP2 GBP4 GEM GLRX GLS GNAI2 GNAI3 GNG2 GPBP1 GPCPD1 GPR183 GSPT1 GSTP1 GTPBP1 GYPC GZMA GZMK GZMM H1-2 H1-3 H1-4 H2AC20 H2AC6 H3-3B H3C4 H4C3 HAUS3 HBA1 HBA2 HBB HCST HERC5 HERPUD1 HES4 HIF1A HLA-DQB1 HLA-DRB1 HLA-DRB5 HMGB2 HNRNPU HOPX HSP90AA1 HSP90AB1 HSPA1A HSPA1B HSPA4 HSPA6 HSPA8 HSPB1 HSPD1 HSPE1 HSPH1 HTRA1 ID4 IER3 IFIT2 IFIT3 IFITM2 IGFBP2 IGFBP5 IL32 IL7R INSIG1 INTS6 IPCEF1 ISG15 ITGB1 ITM2B JUNB KLF2 KLRC2 KLRD1 KLRF1 KLRK1 KPNA2 KRT19 KRTCAP2 LCK LDHB LMNA LPIN2 LRRFIP1 LSP1 LTB LUZP1 LY6E MAF MAP1LC3B MARCKSL1 MATK MBP MCAM MCL1 MDK MKNK2 MRPL18 MT-CO3 MT-CYB MT-ND3 MT1E MT2A MTPN MUSTN1 MYH11 MYL12A MYL9 MYOM2 N4BP1 NAA50 NAMPT NANS NCOR2 NDUFV2 NEU1 NFKB1 NINJ1 NOL7 NOP56 NOP58 NR3C1 NR4A2 NR4A3 NSD3 NUDC OASL OAZ1 ODC1 OGN ORAI1 OTULIN PARP8 PCSK7 PDE4B PEG3 PGRMC2 PHF20L1 PIP4K2A PLAAT3 PLIN2 PMAIP1 PNISR PNRC2 POLR2J3 PPP1CA PRDM1 PRF1 PTGES3 PYHIN1 RAB11FIP1 RAB8B RANBP2 RARRES2 RBP1 REL RELB RHOC RPL13A RPL22L1 RPL27A RPL31 RPL35 RPL36AL RPL37A RPS20 RPS26 RPS3A RRAD RSRP1 S100A10 S100A11 S1PR4 SAT1 SATB1 SELENOK SELENOP SERBP1 SERPINB1 SERPINB9 SERPINE2 SKI SLA SLA2 SLBP SLC2A4RG SLC5A3 SLC7A5 SMARCA5 SMCHD1 SOD1 SOD2 SOD3 SPARC SPON2 SQSTM1 SRSF3 SRSF5 STAT1 STAT5A STIP1 STK17A STX11 SUGT1 TAGAP TAGLN TAGLN2 TARS1 TCEAL4 TCP1 TECR TES THBS1 TIMP3 TIPARP TLE5 TM4SF1 TMBIM4 TMEM109 TMEM230 TMEM59 TNFSF14 TNIP2 TOP1 TPST2 TRAPPC1 TRAPPC10 TRAT1 TRMT10C TSC22D3 TUBA4A TUT7 TXNIP TYMP TYROBP UBB UBE2A UBE2B UBE2H UPP1 UQCR11 VAMP2 XCL1 YBX3 YIPF5 YME1L1 YPEL3 YPEL5 YTHDC1 YWHAZ ZFAND2A ZFC3H1 ZFP36L2 ZNF267

Column: 43587_2024_607_MOESM4_ESM.xlsx-smooth_muscle_M_VS_O-Unnamed_0
Genes (377): A2M AASS ACKR3 ACTG1 ADAMTS1 ADAMTS4 ADAMTS8 ADAMTS9 ADISSP AHI1 AKAP12 ALKAL2 ANGPTL4 ANKRD37 APOL6 APOLD1 AREG ARHGDIB ARID5A ARID5B ARIH1 ARL13B ARL5B ARRDC3 ATF3 ATP1B3 ATP5MC2 AVPR1A B2M BACH1 BAG3 BATF3 BCAS2 BCL3 BHLHE40 BIRC3 BTBD7 BTF3 C11orf96 CAV1 CCDC71L CCL2 CCL8 CCN2 CCNH CCNL1 CD55 CD74 CD99 CDC42EP4 CDKN1A CDKN1C CDV3 CH25H CHD1 CHORDC1 CHSY1 CITED2 CLEC2B CLU COL1A1 COL1A2 COL3A1 COMMD6 COQ10B COXFA4L2 CPEB4 CREM CRISPLD2 CRYAB CTSL CXCL2 CYCS DDIT4 DDX21 DDX3X DDX5 DNAJA1 DNAJB1 DNAJB4 DNAJB6 DNAJB9 DNAJC27 DNTTIP2 DRC9 DUSP1 DUSP8 DYRK3 ECE1 EEF1A1 EFNA1 EGR1 EGR3 EIF3F EIF3L EIF4A3 EIF5 ELL2 ELOC ELOVL5 EMP1 ESYT2 ETS2 ETV7 FABP5 FAM177A1 FGFR1 FHL2 FKBP5 FOS FOSL2 FOXC1 FXYD6 GABARAPL1 GADD45A GADD45B GADD45G GAS6 GBP1 GBP2 GBP4 GCLM GEM GJA4 GLA GLUL GPR4 GPRC5A GTF2B GUCY1A2 H1-10 H2AX HAPLN3 HAS1 HES4 HEYL HIF1A HIGD1B HIPK3 HLA-A HLA-B HLA-C HLA-DMA HLA-DPB1 HLA-DRA HLA-DRB1 HLA-E HLA-F HNRNPA2B1 HNRNPU HSP90AA1 HSP90AB1 HSPA1A HSPA1B HSPA6 HSPA8 HSPA9 HSPB1 HSPB2 HSPB8 HSPD1 HSPE1 HSPH1 ID4 IER3 IER5 IFI16 IFI27 IFI6 IFIT2 IFIT3 IFITM1 IFITM3 IL6 IL6ST INHBA IRF1 ISG15 KCTD20 KDM6B KIAA0040 KLF10 KLF6 LBH LDHA LDHB LDLR LITAF LMNA LRRC32 LRRFIP1 LY6E MAFF MAP1LC3B MAP3K8 MAPKAPK2 MARCKSL1 MAT2A MDK METRNL MIDN MRPL21 MRPL32 MT-ND1 MT-ND2 MT-ND3 MT1E MT1M MT1X MTRF1L MUSTN1 MX1 MYH11 NAMPT NCOA7 NDRG2 NFE2L2 NFIL3 NNMT NOLC1 NR2F2 NR4A1 NR4A3 NRARP NUDT4 NUP98 NXT1 ODC1 OSMR PARP14 PDGFA PDLIM3 PFKFB3 PGAP1 PHB2 PHLDA2 PIM1 PLAUR PLEKHA4 PLEKHO1 PLSCR1 PPIL4 PPP1R15A PPP1R15B PPP1R18 PRNP PRXL2C PSMB9 PSME1 PSME2 PTP4A3 RAB21 RAB5A RACK1 RASL11A RASSF1 RBP1 RCAN1 REL RERGL RGCC RGS16 RGS5 RHOQ RIGI RND3 RPL10 RPL11 RPL12 RPL13 RPL18 RPL18A RPL19 RPL22 RPL28 RPL29 RPL30 RPL32 RPL34 RPL35A RPL36 RPL36A RPL37 RPL39 RPL41 RPL5 RPL6 RPL7A RPL8 RPLP0 RPLP1 RPLP2 RPS10 RPS12 RPS14 RPS15 RPS15A RPS18 RPS21 RPS24 RPS25 RPS28 RPS3 RPS3A RPS5 RPS7 RPS8 RPSA RRBP1 RYBP S1PR3 SELENOK SERPINB1 SERPINH1 SFPQ SKIL SLC25A25 SLC2A3 SLC4A7 SLFN11 SMDT1 SOD2 SPARC SRGN SRSF3 SSR2 STAT1 STING1 STIP1 STMN1 STOM SYNM TAP1 TCEAL4 TCEAL9 TCP1 TGFB1I1 THBD THBS1 TIMP1 TIMP3 TIPRL TM4SF1 TMEM165 TMEM258 TMEM70 TMSB10 TNFAIP3 TNFRSF12A TOB1 TOP1 TPM4 TRIB1 TRIM69 TSC22D1 TSC22D3 TUBB TUBB6 TXNIP UAP1 UBR1 UGCG UPP1 VCAM1 VDAC1 VMP1 WARS1 XBP1 YBX3 YPEL3 YWHAG ZC3HAV1 ZFAND5 ZFHX3 ZFYVE16 ZNF141 ZNF331

Column: 43587_2024_607_MOESM4_ESM.xlsx-T_M_VS_O-Unnamed_0
Genes (530): ABCF1 ACTB ADAMTS4 ADGRE5 ADIRF AHSA1 ALOX5AP ANAPC16 ANKRD12 ANKRD28 ANKRD37 ANXA1 APBB1IP APOBEC3G APOL6 AREG ARF4 ARHGDIB ARID4B ARID5B ARL6IP1 ATF3 ATF4 ATP1B3 ATP5MC1 ATP5PF ATRAID AZIN1 BAG3 BAZ1A BCL7C BICDL1 BIRC2 BIRC3 BPTF BTG2 C11orf96 C12orf57 CACYBP CALM1 CAPG CCDC47 CCDC93 CCL2 CCL20 CCL4 CCL4L2 CCL5 CCND3 CCNI CCR6 CCR7 CCT2 CCT3 CCT4 CCT5 CCT6A CD247 CD27 CD28 CD3E CD3G CD44 CD55 CD63 CD69 CD74 CD81 CD8B CDC14A CDC42SE2 CDK17 CDKN1A CDV3 CEBPZ CFL1 CHD1 CHD2 CHLSN CHORDC1 CIRBP CITED2 CKLF CLEC2B CLEC2D CMC1 COL1A1 COL1A2 COMMD6 CORO1A CREM CRIP1 CST7 CTH CTNNAL1 CTSD CTSW CUTA CXCR4 CXCR6 CYBA CYCS CYLD CYSTM1 DAD1 DDIT4 DDX21 DEDD2 DENND4A DESI1 DHRS7 DNAJA1 DNAJA4 DNAJB1 DNAJB6 DNAJB9 DNAJC19 DOK2 DPM1 DPP4 DUSP1 DUSP2 DYNLL1 DYNLT1 EEF1A1 EFHD2 EIF1AD EIF2S2 EIF3A EIF3J EIF4G2 EIF5 EIF5B ELF1 ELL2 ELOVL5 EPSTI1 ESD ETF1 EVL EZR F2R FAM107B FAM174C FAM177A1 FAS FBXO34 FBXW7 FCMR FGFR1OP2 FKBP4 FKBP5 FLNA FOS FOSB FTH1 FTL FUS FXR1 FXYD5 FYB1 GABARAPL1 GBP1 GBP2 GBP4 GGA2 GLA GLS GMFG GNA13 GNA15 GNAI2 GNG2 GNL3 GPBP1 GPCPD1 GPN1 GPR18 GPR183 GPR65 GSPT1 GSTP1 GTF2B GTF2H5 GTPBP1 GYPC GZMA GZMK GZMM H1-10 H2AC20 H2AC6 H2AX H2AZ2 H4C3 HAUS3 HBA2 HBB HCST HERPUD1 HES4 HIPK1 HLA-A HLA-DPB1 HLA-DRB5 HNRNPC HNRNPU HOPX HSP90AA1 HSP90AB1 HSPA1A HSPA1B HSPA2 HSPA4 HSPA6 HSPA8 HSPA9 HSPB1 HSPD1 HSPE1 HSPH1 ICAM3 ID1 ID2 IER2 IER3 IER5L IFI6 IFIT2 IFIT3 IFITM1 IFNGR1 IL18R1 IL32 INTS6 ISCA1 ISG15 ISG20 ITGB1 ITM2B ITM2C JAML JMJD1C JMY JOSD1 JPT1 JUN JUNB JUND KCTD20 KLF2 KLF3 KLRB1 KRT10 LAMTOR4 LAPTM5 LCK LGALS3 LITAF LMNA LPIN2 LRRFIP1 LSP1 LTB LUZP1 LY6E MAP1LC3B MAP3K1 MAP3K2 MAZ MBD2 MBP MCL1 MCUB MDH2 ME2 MED30 METRNL MGST3 MOB4 MORF4L2 MRPL18 MRPS6 MT-CO3 MT-CYB MT-ND3 MT-ND6 MT1E MT1F MT1X MT2A MTDH MTPN MYL12A N4BP1 N4BP2L2 NAA16 NAA50 NABP1 NAMPT NANS NCF1 NCOR2 NDUFA6 NDUFV2 NEU1 NFAT5 NFKB1 NFKBIA NFKBID NINJ1 NME2 NOL7 NOP56 NOP58 NR3C1 NR4A2 NSD3 NT5C3A NUCKS1 NUDC NXT1 OASL OAZ1 ORAI1 OTULIN OXSR1 P2RY10 P2RY8 P4HA1 PABPC1 PAF1 PARP14 PARP8 PCF11 PCMTD1 PCNX4 PDE4B PDXK PEBP1 PFKFB3 PGAP1 PHF20 PHF20L1 PHYH PIK3IP1 PIM3 PIP4K2A PLAAT3 PLAAT4 PLIN2 PLK3 PMAIP1 PMEPA1 PNP PNPLA8 PNRC2 PPDPF PPP1R15B PPP3CA PRDM1 PRDX1 PRF1 PRKX PRNP PRRC2C PSMB8 PSMC4 PSME2 PTGES3 PTPN4 PYHIN1 RAB11FIP1 RAB8B RAB9A RAC2 RALA RANBP2 RANGAP1 RAP1A RAP2B RARA RBM8A RBMS1 RCOR1 REL RELB REX1BD RGS1 RGS14 RHOC RHOH RILPL2 RIPOR2 RNF19A RNF213 RORA RPL27A RPL31 RPL36AL RPL37A RPL5 RPS15A RPS17 RPS20 RPS3A RRBP1 RRP36 RSRP1 S100A10 S100A11 S100A4 S100A6 S1PR1 S1PR4 SAT1 SELENOK SELENOM SELL SEPTIN1 SEPTIN7 SERBP1 SERP1 SERPINB9 SERTAD1 SESN3 SH3BGRL SIK3 SIRAL2 SKAP1 SKIL SLC2A3 SLC2A4RG SLC3A2 SLC5A3 SLC7A5 SMAD7 SMAP2 SMARCA5 SMCHD1 SOCS1 SOCS3 SOD1 SOD2 SPAG9 SPINK2 SPRY1 SPTBN1 SQSTM1 SRSF3 ST13 STAG2 STAT1 STAT5A STIP1 STK17A STMP1 STX11 SUGT1 SYAP1 SYTL3 TAF1D TAGLN2 TANK TAP1 TCEAL4 TCP1 TECR TENT5C TES TLE4 TLE5 TMBIM1 TMBIM4 TMEM140 TMEM14B TMEM230 TMEM35B TMX4 TNFRSF4 TNFSF14 TOP1 TP53BP2 TRA2B TRAF1 TRAF3 TRAF3IP3 TRAPPC1 TRAT1 TSC22D3 TSPO TSPYL2 TUBA4A TUT7 TXNIP TYMP UBA1 UBAC2 UBB UBC UBE2A UBE2B UBE2D3 UBE2Q2 UPP1 UQCR11 URI1 USP12 USP15 USP3 VAMP2 VDAC1 VIM VPS28 VPS37B WTAP XAF1 YBX3 YIPF5 YPEL3 YPEL5 YWHAZ ZBTB10 ZC3H12D ZFAND2A ZFP36 ZFP36L1 ZFP36L2 ZNF267 ZNRD2

Column: 43587_2024_607_MOESM4_ESM.xlsx-theca_stroma_M_VS_O-Unnamed_0
Genes (331): ACTA2 ACTB ACTG1 ACTG2 ADAMTS4 ADAMTS5 ADH5 ADIRF ADISSP AEBP1 AHI1 AKAP12 ALDH7A1 ALKAL2 AMD1 ANKRD37 ANXA6 AP1AR APEX1 APOC1 APOE APOL6 ARC AREG ARG2 ARID5A ARIH1 ARL13B ARL5B ARPC2 ARRDC3 ARX ASPN ATP1B3 AURKA B2M B4GALT1 BAG2 BAG3 BASP1 BCAS2 BCL3 BHLHE40 BSG BTG2 C11orf96 CALD1 CALM1 CAMK2N1 CAPZB CAV1 CCL2 CCN1 CCN2 CCNL1 CD74 CD81 CDH11 CDKN1A CDV3 CEBPB CEBPD CHD1 CHORDC1 CITED2 CKS2 CLDN11 CLEC2B CNN1 CNN2 COL1A1 COL1A2 COL3A1 COL5A1 COL6A2 COL6A3 COLEC11 COX6C CPXM1 CREM CRISPLD2 CRYAB CSRNP1 CSRP1 CSRP2 CTSH CTSL CXCL2 CYCS DDX21 DDX3X DDX5 DNAJA1 DNAJB1 DNAJB4 DNAJB6 DNAJB9 DNTTIP2 DPT DRC9 DUSP1 ECEL1 EFEMP2 EIF1 EIF1B EIF3J EIF4A3 EIF4E EIF5 ELL2 ELOB ELOC EMILIN1 EPS8 ESYT2 ETS2 F3 FAM241A FHL2 FILIP1L FKBP1A FN1 FOS FOSB FOXC1 FOXP1 FSTL1 GABARAPL1 GADD45A GADD45B GADD45G GAPDH GBP1 GBP2 GCLM GEM GLA GPRC5A GREB1 GTF2B H2AZ1 HAS1 HBA2 HBB HES1 HLA-A HLA-B HLA-C HLA-DRA HLA-E HNRNPA2B1 HNRNPAB HNRNPH3 HS3ST1 HSP90AA1 HSP90AB1 HSPA1A HSPA1B HSPA6 HSPA8 HSPB1 HSPD1 HSPE1 HSPH1 HTRA1 ICAM1 IER3 IFI16 IFI27 IFI6 IFIT2 IFIT3 IFITM1 IGF1 IGFBP2 IGFBP7 IL1R1 IRF1 IRS1 ISG15 JMJD1C JUN KCTD20 KDM6B KIAA0040 KLF10 KLF2 KLF6 KRT19 LAPTM4A LAPTM4B LDHA LDHB LGALS3BP LHFPL6 LITAF LRRC17 LY6E MAFF MAGED2 MAP1LC3B MARCKS MARCKSL1 MAT2A MIDN MIF MLF1 MMP2 MMP23B MT-ND1 MT-ND2 MT-ND4L MT1A MT2A MYC MYL12A MYL12B MYL9 MYLK NAF1 NAMPT NDRG2 NEXN NFIL3 NFKBIA NOLC1 NOP58 NR4A1 NR4A2 NR4A3 NSG1 NUCLEOLIN NUFIP2 NXT1 OGN OSTC PALLD PDCD4 PDGFRA PDK4 PGAM1 PGR PHLDA1 PLA2G2A PLAT PLAUR PLSCR1 PLTP PMP22 PNPLA8 PNRC1 PPIB PPIC PPIL4 PPP1R12B PPP1R15A PPP1R15B PROX1 PRPS2 PRSS23 PWWP3B QSOX1 RASL11A RBM8A RBP1 REL RESF1 RGS2 RHOB RIGI RPL22L1 RPL27A RPL36AL RRAD SAT2 SELENOK SEPTIN7 SERPINB6 SERPINE1 SERPINE2 SERTAD1 SFRP1 SFRP4 SGK1 SH3BGRL3 SLC40A1 SLFN11 SOD2 SPARC SPARCL1 SPON2 SPRR2F STAR TAGLN TCEAL1 TCEAL3 TCEAL4 TCF21 TFPI2 TGFB1I1 THY1 TIFA TIPARP TM4SF1 TMEM258 TMEM70 TMEM98 TMSB10 TNFRSF12A TOP1 TPM1 TPM2 TPM4 TRIB1 TSHZ2 TUBB TXNIP UAP1 UBE2S UBXN8 UGDH UQCR11 VMP1 XBP1 YBX3 YPEL3 YWHAG ZC3HAV1 ZFAND2A ZNF141 ZNF331

Column: 43587_2024_607_MOESM4_ESM.xlsx-endothelial_Y_VS_M-Unnamed_0
Genes (124): A2M ABI3BP ADAMTS1 ADAMTS9 ADIRF AKAP12 ANKRD28 ANKRD29 APOD APOE APOLD1 ARL15 BTG2 BTNL9 C2CD4B CA4 CALR CAVIN2 CCL2 CCL23 CD9 CDC42BPA CDC42EP3 CDH13 CDKN1A CFD CXCL12 CXCL2 CXCR4 DCN DEPP1 EGFL7 EMP1 ENPP2 EPAS1 ERAP2 F8 FAM107A FAM110D FBLN2 FGF2 FKBP5 FLNB FN1 FOSB FTL GAS6 GMNN HBB HES1 HLA-DQB1 HLA-DRB5 HSPA1A HSPA1B HSPA6 HSPE1 ID1 ID3 IER2 IGFBP3 IL32 IL6ST ITPR2 JAG1 KCNJ2 KCTD12 KLF2 KLF4 KLF6 KLF9 LDLR LIFR LIMCH1 LRRC75A LY6H MAP4 MGLL MT1A MT1E MT1M MT1X NEDD9 NHERF2 NPR3 PDK4 PECAM1 PIK3R3 PIM3 PLAT PNP PODXL POSTN PTPN14 PTPRB RGCC RND3 RNF144B S100A6 SELE SEMA3G SNAI1 SOCS2 SOX18 SPRY1 SRGN STOM SYNE2 SYT1 TACC1 THBD THSD4 THSD7A TIMP3 TM4SF1 TMTC1 TNFSF10 TSPAN2 TXNIP UACA VWF WNK1 YBX3 ZBTB16 ZFAND5

Column: 43587_2024_607_MOESM4_ESM.xlsx-granulosa_Y_VS_M-Unnamed_0
Genes (333): A2M ACAT2 ACSL4 ADAMTS1 ADAMTS5 ADIRF AK1 AKAP12 AKAP9 ALDH1A1 ALDH2 AMH ANPEP APOC1 APOE ARL4D ARPC2 ARPC5 ARX ATP1A1 ATP5IF1 BAMBI BASP1 BCAM BEX1 BMPR2 BNIP3L BST2 BTG1 BTG2 C12orf57 C1R C1S C4BPB C7 CALB2 CALR CBX3 CCL14 CCN5 CCND2 CD55 CD74 CDH11 CDH2 CDH3 CEBPB CEBPD CFI CHGB CHL1 CHORDC1 CIRBP CITED2 CKAP2 CKB CKS2 CLDN5 CLU CMTM6 COL11A1 COL15A1 COL1A1 COL1A2 COL3A1 COL4A4 COL6A1 COL6A2 COL6A3 COLEC11 COTL1 CRHBP CYB5A CYB5R3 CYP11A1 CYP17A1 CYP51A1 DAG1 DAPL1 DCN DDIT4 DHCR24 DHCR7 DIRAS3 DLK1 DNAJA1 DRC9 DSP EBP EEF1B2 EIF1 ELK1 EML5 EMX2 EPHX1 ERRFI1 EXTL2 F3 FADS1 FAM204A FBN1 FDFT1 FDPS FDX1 FOSB FRZB FSCN1 FST FXYD6 GADD45B GATM GLUL GNAI1 GPX3 GRAMD1B GREM1 GRIK1 GSTA1 GSTM3 GSTM5 GUCY1A2 GYPC H2AC25 H4C3 HBA1 HBA2 HBB HDHD3 HERPUD1 HES1 HEY2 HLA-DPA1 HLA-DPB1 HLA-DRA HLA-DRB1 HMGCR HMGCS1 HMGN3 HOPX HS6ST1 HSD17B1 HSD3B2 HSP90AA1 HSPA1A HSPA6 HSPA8 HSPB6 HSPH1 HTRA1 ID3 ID4 IDI1 IFI27 IFI6 IGFBP5 IGFBP7 INHBB INSL3 IRS1 IRS2 ISG15 ISYNA1 ITGB1 ITPR1 IVNS1ABP JUND KCNMA1 KLF4 KLF9 KRT18 KRT8 KTN1 LAMA4 LAMB1 LAMP5 LAPTM4B LCMT1 LDLR LGALS1 LIMS1 LIMS2 LMBR1L LPL LRRC75A LUM LY6E MAGED2 MARCKS MATN2 MDK MFAP2 MGARP MMP2 MRPS6 MSMO1 MT-ND2 MT1E MT2A MTCH1 MVD MXRA7 MYL6 MYL9 MYO10 NDP NDUFS5 NICOL1 NME4 NOSTRIN NR2F2 NRP2 NUP214 OAF OBSL1 OLFML3 OSGIN2 OSR2 PAPSS2 PCOLCE PDGFA PDGFRA PDK4 PEG10 PEG3 PGM1 PGRMC1 PHF6 PLA2G12A PLAAT3 PLAT PLP1 PLPP3 PPA1 PPARG PPFIBP1 PPIF PPP1R12B PPP1R13L PPP1R14B PPP1R1A PRKAR2B PRPS2 PRR15 PRSS23 PRXL2A PSAP PSMA3 PTGDS PTTG1IP PWWP3B RALB RBP7 REEP6 RGS2 RHOBTB3 RNASE1 RND3 RNF19A RPL27A RPLP1 RPS25 RPS26 RRAD S100A10 S100A13 S100A16 S100A6 S100B SCD5 SEC14L1 SELENOM SERPINE2 SERPINF1 SERPING1 SERPINH1 SFRP1 SFRP4 SGK1 SH3BP5 SLC16A1 SLC38A2 SLC7A2 SLCO3A1 SOWAHC SOX4 SPARC SPARCL1 SPINT2 SPRR2F SQLE SRGN SRPX ST13 STAR STC1 STMN1 STMN3 SULF2 SYNE2 SYPL1 TAGLN2 TCAF1 TCEA3 TGFBR3 TINAGL1 TMSB10 TNFRSF12A TNNI3 TPM1 TPM2 TRA2B TRABD2A TRAPPC4 TSC22D3 TSHZ2 TSPAN6 TSPAN7 TUBA1A TUBA1B TXNDC17 UBXN8 VCAM1 VCAN VEGFA VGLL3 WASF1 WASF3 WFDC2 WIPF3 WNT6 ZFAND5 ZFP36L2 ZNF704

Column: 43587_2024_607_MOESM4_ESM.xlsx-monocyte_Y_VS_M-Unnamed_0
Genes (614): ABHD5 ABL2 ACP5 ACSL1 ACSL3 ACSM3 ACTA2 ACTB ACTR2 ADA2 ADAMTS1 ADGRE2 ADGRE5 ADIRF AFF4 AGFG1 AGTRAP AHNAK AHR AKAP13 ALDH2 ANPEP ANXA1 AOAH AP1S2 APLP2 APOBEC3A APOC1 APOD APOE AQP9 AREG ARGLU1 ARHGAP26 ARHGDIB ARID5A ARIH1 ARL5B ARRB2 ATP13A3 ATP1B1 ATP1B3 ATP2B1 ATP6V0D1 AZI2 BASP1 BAZ1A BCAM BCL6 BEX3 BIRC3 BNIP3L BST1 BTG1 BTG2 BZW1 C11orf96 C12orf57 C1QC C1R C1S C1orf162 C1orf56 C3AR1 C5AR1 C7 C9orf72 CALD1 CAPG CAPN2 CASP1 CAST CAV1 CAVIN1 CCL14 CCL18 CCL20 CCL3 CCL3L1 CCL4 CCL4L2 CCL5 CCN1 CCNH CCT3 CD14 CD300E CD302 CD36 CD44 CD48 CD55 CD59 CD63 CD81 CD86 CD9 CD93 CDKN1A CDKN1C CEBPB CEBPD CFDP1 CFH CFLAR CH25H CHD1 CHMP1B CHSY1 CIITA CIRBP CKLF CLEC10A CLEC12A CLEC4A CLEC4E CLEC5A CLEC7A CLTC CMIP CMTM6 CNN3 CNPY3 COL1A1 COL1A2 COL3A1 COL6A1 COL6A2 COPA CORO1A COTL1 CREB5 CREM CRIM1 CRIP1 CSF1R CSF3R CSRNP1 CSTA CSTB CTSL CTSS CTSZ CXCL16 CXCL2 CXCL3 CXCL8 CYBB CYP1B1 CYRIA CYTH1 CYTIP DAZAP2 DCN DMXL2 DNAJB1 DNASE2 DNTTIP2 DOCK2 DSE DST DSTN DUSP1 DUSP6 EEIG2 EGR1 EHD1 EIF4A2 ELF1 ELL2 EMILIN2 EPHX1 EREG ETF1 ETS2 EVI2A EVI2B EZR F13A1 FABP5 FAM107B FCER1G FCGR2A FCN1 FES FGD4 FGL2 FHL2 FKBP1A FLNA FLRT2 FMNL1 FN1 FOLR3 FOSB FOSL2 FOXO3 FPR1 FPR3 FTH1 FTL FUCA1 GABARAP GABARAPL1 GADD45A GADD45B GAPDH GCA GIMAP7 GK GLIPR1 GLIPR2 GLRX GLUL GNA13 GNA15 GNAI2 GNAI3 GNAQ GNG11 GPCPD1 GPNMB GPR183 GPSM3 GRK2 GRN H1-2 H3-3A H4C3 HAPSTR1 HBA1 HBA2 HBB HBEGF HBP1 HCAR2 HCST HEXB HGSNAT HIF1A HLA-B HLA-DPB1 HLA-DRB5 HNRNPH1 HSP90AA1 HSP90AB1 HSP90B1 HSPA1B HSPA5 HSPA6 HSPB1 HSPD1 HSPE1 HTRA1 ID3 ID4 IER3 IER5 IER5L IFI30 IFI44 IFI44L IFI6 IFIT1 IFIT3 IFITM3 IGFBP2 IGFBP4 IGFBP5 IGFBP7 IGSF6 IL10 IL10RA IL1RAP IL1RN IL32 IL6R IMPDH2 INSIG1 INSR IQGAP1 IQGAP2 IRAK3 IRF7 IRS2 ISG15 ITGAM ITGAX ITM2A IVNS1ABP JAML JARID2 JMJD1C JUN KCTD12 KCTD20 KDM6B KLF4 KLF6 KPNA4 KYNU LAPTM5 LBH LCP1 LCP2 LDLR LGALS1 LILRB2 LILRB3 LIMS1 LIPA LITAF LRRC75A LRRFIP1 LSP1 LTB LUM LY6E LY86 LYZ MAGED2 MALT1 MAN2B1 MAP2K1 MAP2K3 MAP3K2 MAP3K8 MARCO MAT2A MB21D2 MCEMP1 MCL1 MDK MEGF9 METRNL METTL9 MGLL MGP MGST3 MIDN MIF MMP19 MNDA MOB1A MPEG1 MPHOSPH8 MRC1 MRPL23 MS4A6A MS4A7 MSN MT-ND1 MT-ND2 MT1E MT1X MTHFD2 MX1 MX2 MXD1 MYADM MYDGF MYH11 MYL9 MYO1G N4BP2L2 NAF1 NAMPT NCF2 NCOA4 NFIB NFIL3 NFKBIZ NKG7 NLRP3 NOP53 NPM1 NR2F2 NR4A2 NR4A3 NRG1 NUCKS1 NUMB NUP214 NUPR1 OAS2 OAZ1 OGFRL1 OLR1 OSM PABPC1 PCBP1 PDCD5 PDCL3 PDE4A PDE4B PEBP1 PECAM1 PEG10 PEG3 PELI1 PER1 PFKFB3 PGD PGK1 PGLS PHACTR1 PHC2 PHF20 PHF20L1 PICALM PKIB PLAUR PLBD1 PLEKHB2 PLSCR1 PLTP PLXDC2 PNN PNP PNPLA8 PNRC1 PPIB PPIF PRDX2 PRKAR1A PRKCB PRMT9 PRNP PRSS23 PSIP1 PSTPIP1 PTGES3 PTGS2 PTMS PTP4A2 PTPRC PTPRE PTX3 RAB20 RAB21 RAB31 RANBP2 RARRES2 RASSF2 RB1 RBM47 RBP1 RCN1 REL RESF1 RETN RGCC RGS10 RGS16 RGS2 RHOG RHOU RILPL2 RNASE1 RNASE6 RNF130 RNF144B RNF149 RNF213 RPL10A RPL13 RPL13A RPL18 RPL23A RPL24 RPL27A RPL3 RPL31 RPL35 RPL36 RPL36A RPL36AL RPL37 RPL37A RPL38 RPL5 RPL7A RPLP0 RPS18 RPS19 RPS2 RPS21 RPS25 RPS26 RPS3 RPS8 RUNX1 RXRA RYBP S100A10 S100A12 S100A4 S100A6 S100A8 S100A9 SAMD9 SAMHD1 SAMSN1 SAP30 SAT1 SATB1 SELENOM SELENOW SELL SERPINA1 SERPINB1 SERPINB2 SERPINB9 SERPINE2 SERPINH1 SGK1 SH2B3 SH3BGRL3 SH3BP5 SH3KBP1 SIGLEC1 SIPA1L1 SLA SLC11A1 SLC16A10 SLC25A37 SLC2A3 SLC38A2 SLC43A2 SLC44A1 SLC7A5 SLC7A7 SMAP2 SMDT1 SNRPD2 SOCS3 SOD1 SOD2 SOX4 SPARC SPARCL1 SPP1 SPTBN1 SRGN SRSF7 ST13 STAB1 STAT1 STK17B STMN1 STX11 STXBP2 SUB1 SULT1A1 SYNE2 TAGLN TAGLN2 TAMALIN TCEAL4 TCEAL9 TENT4B TES TET2 TGFBI THBD THBS1 TIMP1 TIMP3 TIPARP TKT TLR2 TLR4 TM4SF1 TMEM123 TMEM170B TMX4 TNFAIP3 TNFRSF1B TNFSF13 TNFSF13B TPM2 TREM1 TSC22D3 TSPO TXNIP TYROBP UBE2D1 UBE2D3 UCP2 UPP1 USP15 VAPA VCAN VDR VEGFA VMP1 VNN2 VSIR VWF WDR45B WIPF1 WNK1 YWHAZ ZBTB43 ZC3H12A ZC3HAV1 ZEB2 ZFAND5 ZFP36L2 ZFYVE16 ZNF281 ZNF385A ZRANB2 ZSWIM6

Column: 43587_2024_607_MOESM4_ESM.xlsx-NK_Y_VS_M-Unnamed_0
Genes (65): AKNA ATP1B3 C11orf96 CCN2 CCNH CD69 CD8A CD8B CFD CNOT6L CREM CRYBG1 CTSW DIP2A DNAJB1 EIF2AK2 ELF1 FCER1G FCGR3A FKBP5 FOSL2 FYN GBP5 GSPT1 GZMH HBA1 HBA2 HBB HLA-DQB1 HSP90AB1 HSPA1A HSPA1B HSPA6 HSPD1 ID3 IFI27 IFI44L IFI6 ISG15 ISG20 JUN KLRC2 KLRK1 LITAF LTB LY6E METRNL MT1E MT1X MT2A MYOM2 NIBAN1 PCSK7 PRKX RPL27A RPS26 RUNX3 SLA SLA2 SPOCK2 SYTL3 TAGLN TSC22D3 XCL1 ZEB2

Column: 43587_2024_607_MOESM4_ESM.xlsx-oocyte_Y_VS_M-Unnamed_0
Genes (1507): A2M ABCD4 ABLIM1 ABRAXAS1 ABRAXAS2 ACADVL ACOT9 ACSM3 ACTA2 ACTB ACTG1 ACTL8 ACVR1B ADAD2 ADAMTS1 ADAP1 ADGB ADGRF5 ADH5 ADRM1 ADSS2 AFAP1 AGK AGMO AHCYL1 AHI1 AIF1 AIG1 AK2 AK5 AKAP12 AKAP13 AKIRIN2 AKTIP ALG5 ALKBH5 AMH AMN1 AMZ2 ANAPC5 ANKH ANKRD39 ANO10 ANXA1 ANXA11 ANXA2 ANXA5 ANXA6 AP1AR AP1G1 AP3B1 AP3D1 APIP APOC1 APOE AQP1 ARFGAP2 ARFIP2 ARG2 ARGLU1 ARHGAP15 ARHGAP6 ARID2 ARL1 ARL4C ARMC6 ARPC4 ARRDC3 ARV1 ASCL2 ASF1A ASPM ATF3 ATF6 ATG2B ATG3 ATG5 ATP2A2 ATP5F1A ATP5F1B ATP5MC3 ATP5MG ATP5PB ATP6V0B ATP6V1B2 ATP6V1D ATP6V1F ATP9A ATXN10 AUTS2 B2M B4GALT1 BAALC BACC1 BAIAP2 BAIAP2L1 BAZ1B BBLN BBX BCAM BCAS1 BCCIP BCL2L10 BIK BLTP1 BNIP2 BOD1L1 BORCS8 BPTF BRAP BRD4 BRI3 BRMS1 BSCL2 BUB1B C12orf57 C15orf61 C18orf21 C19orf53 C1QA C1QB C1QBP C1QC C1orf56 C2orf69 C7orf25 C8orf76 CA10 CABYR CACNA2D1 CACUL1 CADM1 CALB1 CALD1 CALM1 CALM3 CALU CAMLG CAND1 CANX CAPN13 CARD16 CATSPERT CAV1 CAVIN1 CBX3 CCDC167 CCDC170 CCDC27 CCDC3 CCDC47 CCDC50 CCDC59 CCDC80 CCDC82 CCDC88A CCDC90B CCDC92 CCL2 CCL3 CCL3L1 CCL4 CCL4L2 CCL5 CCN1 CCN2 CCNC CCNH CCNI2 CCNJ CCNL1 CCSER2 CCT7 CCT8 CD14 CD151 CD164 CD320 CD34 CD47 CD63 CD74 CD81 CDC40 CDC42SE1 CDC45 CDC5L CDH2 CDK13 CDK5RAP2 CDK5RAP3 CDV3 CDYL CEBPD CENPP CENPQ CENPS CEP295 CEP68 CETN3 CFAP58 CFAP92 CFAP96 CFH CFL1 CFLAR CGREF1 CHCHD10 CHD4 CHGB CHIC2 CHMP1B CIRBP CITED1 CKS2 CLCN4 CLDN5 CLEC14A CLEC16A CLIC1 CLIC4 CLIP1 CLNS1A CLOCK CLSTN1 CLTC CMC4 CMPK1 CMSS1 CMTM4 CNNM2 CNOT10 CNOT6L CNOT7 CNTN5 COASY COIL COL1A1 COL1A2 COL3A1 COL4A1 COL4A2 COL6A1 COL6A2 COMMD2 COMMD4 COMMD8 COMT COPRS COPS8 COPS9 COPZ1 COQ9 COX4I2 COX6A1 CPE CPEB1 CPNE3 CRIM1 CRIP1 CRIP2 CRISPLD2 CRNKL1 CRYAB CRYZ CSE1L CSF1R CSNK1A1 CSNK1E CSNK1G1 CST3 CSTB CSTF2 CTCF CTNNAL1 CTNNB1 CTSD CTSZ CUEDC2 CWC22 CWC27 CXCL2 CYBA DAAM1 DAB2 DAZAP1 DAZL DBH DCDC2 DCN DDAH2 DDIT3 DDIT4 DDT DDX21 DDX25 DDX27 DDX39A DDX3X DDX4 DEAF1 DEK DEMA1 DHRS12 DHRSX DICER1 DIMT1 DLL3 DLX5 DLX6 DNAAF4 DNAJB1 DNAJC10 DNAJC2 DNAJC3 DND1 DOCK5 DPP3 DPPA3 DPYSL2 DRG1 DSCC1 DUS1L DUSP1 DUSP10 DUSP2 DUSP23 DYM DYNC1LI2 DYNC2I2 DYNLT1 DYNLT2B DZIP1 DZIP3 EAF1 EBAG9 EBF3 ECM2 EDF1 EDRF1 EEF2KMT EFCAB14 EFHD1 EGFL7 EGLN2 EGR1 EI24 EIF1B EIF2B1 EIF2B3 EIF2S1 EIF2S3 EIF3A EIF3I EIF4E1B EIF4EBP2 EIF4EBP3 EIF4ENIF1 EIF4G1 EIF4G3 EIF5B ELAC2 ELAVL2 ELF2 ELK1 ELMO1 ELOF1 ELOVL4 ELP5 EMB EMC10 EMG1 ENOSF1 ENSA ENY2 EPAS1 ERGIC1 ERH ERI3 ERP29 ESCO2 ESYT2 ETF1 ETFB ETFRF1 ETS2 EXOC4 EXOSC7 EXOSC9 EZHIP F2 F3 FA2H FAF2 FAM117B FAM199X FAM204A FAM217B FAM222B FAM227B FAM228A FAM76B FANCD2 FARSB FBLN5 FBRSL1 FBXL15 FBXL5 FBXO7 FBXW12 FBXW9 FCGRT FDFT1 FGF9 FGFR1OP2 FH FHIT FHL1 FIGLA FLNA FLOT1 FLYWCH2 FOLR1 FOLR2 FOSL2 FOXL2 FOXO1 FOXO3 FOXP1 FOXR1 FPGS FRMD4B FSCN1 FTCD FTL FUCA1 FZR1 G3BP1 G3BP2 GABARAP GABARAPL2 GABBR2 GAD1 GADD45A GADD45B GADD45G GALK1 GALNT13 GATAD1 GBP1 GBP2 GCNT2 GCNT3 GDF9 GDI2 GGCT GID8 GIMAP4 GINS2 GKN2 GLG1 GLRX2 GLRX3 GLUL GNAI1 GNB1 GNB2 GNB4 GNG11 GNG12 GNL3 GNPDA1 GOLGA3 GOLGA4 GOLM1 GOSR1 GPAT2 GPATCH1 GPATCH2 GPBP1 GPR183 GRIK4 GRSF1 GRWD1 GSK3B GSKIP GSN GSTO1 GTF2E2 GTF2F1 GTF3A GTF3C3 GTSF1 GUK1 GYG1 GYPC H1-1 H1-2 H2AZ2 H2BC11 H4C8 HABP2 HAGH HAX1 HBA1 HBA2 HBB HBS1L HCFC1R1 HCST HDC HECTD1 HERC1 HES1 HES4 HES6 HEXB HEXIM2 HIC2 HIPK4 HJURP HLA-A HLA-B HLA-C HLA-DMA HLA-DPA1 HLA-DPB1 HLA-DQA1 HLA-DRA HLA-DRB1 HLA-E HLA-F HMCES HMGCL HMGN2 HMMR HNRNPA2B1 HNRNPH1 HNRNPH3 HNRNPR HNRNPU HOMER1 HSBP1 HSD17B1 HSDL1 HSF2 HSF2BP HSP90B1 HSPA1A HSPA1B HSPA2 HSPA4 HSPA9 HSPB1 HSPD1 HSPH1 HTATIP2 HTATSF1 HTR3C HTRA2 HUWE1 HVCN1 ID3 IDH3A IDH3G IER2 IER3 IER5 IER5L IFI16 IFI27 IFI35 IFI44L IFIT1 IFIT3 IFITM1 IFITM2 IFITM3 IFT52 IFT57 IGBP1 IGF2BP2 IGFBP4 IGFBP5 IGFBP7 IHH IL1B IL32 ILF2 ILKAP IMMP2L IMMT IMPACT ING3 INPP1 INSR INTS12 IPO7 IRF6 ITGA4 ITGA6 ITGB1 ITGB3BP ITGBL1 ITIH1 ITM2C ITPRID2 JAG1 JAGN1 JAK1 JMY JOSD1 JPT1 JUN KAT5 KCNG2 KCTD12 KDM2A KDM5A KDM6B KHK KHSRP KIFAP3 KIT KLF2 KLF3 KLF5 KLHL36 KLHL7 KLHL8 KMT2C KNL1 KPNA2 KPNA7 KRABD1 KRT18 KTN1 KYNU LAD1 LAGE3 LAMP1 LANCL1 LAP3 LAPTM4B LAS1L LCA5 LCMT1 LCOR LDAF1 LDHAL6A LENG8 LEPROT LEPROTL1 LHFPL6 LIMA1 LIMS1 LIN7B LIN7C LLPH LMAN1 LMAN2 LMBRD1 LMNA LMO4 LMOD3 LPAR6 LPIN2 LRP1 LRP11 LRP1B LRRC28 LRRC38 LRRC75A LSM12 LSM14A LSM6 LSM7 LSR LSS LTAP1 LTBP1 LUC7L LUC7L3 LUM LY6E LYRM7 LYSET LYZ M6PR MACF1 MACROD1 MAD1L1 MAFB MAGED2 MAL2 MAN1B1 MAP2K1 MAP3K11 MAP4K4 MAPKAP1 MAPRE2 MARCKS MARCKSL1 MARK3 MBNL1 MBOAT2 MBP MCAM MCAT MCC MCFD2 MCM4 MCM5 MCMBP MCRIP1 MCTP1 MCUB MDK MDM4 ME3 MEA1 MED10 MED20 MEF2C MEIOC MEST METRNL METTL14 METTL8 METTL9 MFAP1 MFGE8 MFHAS1 MGAT4A MGAT5B MGME1 MGP MGST3 MICALL2 MIDN MIF MIMS1 MINDY2 MIS18A MKNK1 MKRN1 MLYCD MOK MOSMO MPI MRAS MRGBP MRPL14 MRPL15 MRPL17 MRPL23 MRPL33 MRPL4 MRPL40 MRPL52 MRPL54 MRPL55 MRPS12 MRPS14 MRPS16 MRPS18C MRPS23 MRPS28 MRPS33 MRPS5 MSL3 MSR1 MSRA MT-ND1 MT-ND2 MT-ND3 MT-ND5 MTA3 MTCH2 MTDH MTMR2 MTMR6 MTREX MTRF1L MTUS1 MUC12 MVP MXD1 MXD4 MYADM MYDGF MYG1 MYH11 MYH9 MYL12A MYL6 MYL9 MYOCOS N4BP1 NAA20 NAALAD2 NAPRT NAV2 NCAPH NCBP2 NCBP3 NCKAP1 NCLN NCOA4 NDUFA1 NDUFA11 NDUFA8 NDUFB10 NDUFB2 NDUFB7 NDUFS6 NDUFS7 NDUFV3 NECAB3 NEDD8 NEFL NEFM NELFCD NEUROG1 NEXN NF1 NFATC1 NFE2L1 NFIA NFIC NFKBIA NFKBIB NFU1 NHEJ1 NHERF1 NHERF2 NKTR NLRP13 NLRP2 NLRP4 NLRP5 NLRP7 NLRP9 NMD3 NME2 NMRK2 NMT1 NNMT NOL10 NOP58 NPC1 NPM3 NR1H4 NR2C1 NR2E1 NRAS NRBF2 NRGN NSDHL NSMCE1 NSUN5 NTAN1 NTPCR NUCKS1 NUDT1 NUMB NUP214 NUP58 NUP85 NUP88 NUP98 NUPR1 NXPH4 OAT OBI1 ODC1 OGA OGFOD1 OGFR OGG1 OGN OLA1 OLFM2 OOEP OOSP2 OR8G5 OSBPL10 OSBPL8 OXT P2RX5 P4HB PABIR1 PABPC1 PACRGL PADI6 PAIP2 PAK1 PALM2AKAP2 PALMD PANK3 PAPOLA PAPSS1 PAQR7 PARP16 PARP4 PATL2 PAXBP1 PCCA PCCB PCGF3 PCID2 PCMT1 PCNA PCNX4 PDCD5 PDCL3 PDE6C PDIA3 PDIA4 PDLIM3 PDLIM5 PDPK1 PDS5B PDXK PDXP PEBP4 PEG10 PEX11B PEX19 PFDN2 PFKP PGAP2 PGRMC1 PGRMC2 PHACTR4 PHB2 PHF10 PHF14 PHKG1 PHYHD1 PICALM PIGC PIGT PIK3R1 PITPNB PIWIL3 PLA2G2A PLA2G4C PLAAT4 PLCG2 PLD3 PLEK2 PLEKHA3 PLEKHF2 PLEKHG3 PLEKHJ1 PLIN2 PLN PLP2 PLPP3 PLPPR1 PLS3 PLSCR1 PMS1 PNISR PNLDC1 PNMA1 PNRC2 PODXL POLD2 POLDIP2 POLDIP3 POLE3 POLR1D POLR2K POR PPA2 PPCDC PPFIBP2 PPIA PPIF PPIL1 PPIP5K2 PPM1B PPM1F PPP1CB PPP1R12A PPP1R15A PPP1R15B PPP1R2 PPP1R35 PPP1R3A PPP1R7 PPP1R8 PPP2R2A PPP2R3B PPP2R5A PPP3CB PPP4R2 PRDM1 PRDM2 PRDX1 PRKAG2 PRKAR1A PRKAR1B PRKCG PRKCI PRKCZ PRKRIP1 PRMT5 PRP4K PRSS23 PSAP PSD3 PSMA4 PSMB3 PSMB8 PSMB9 PSMC1 PSMC2 PSMC4 PSMC6 PSMD1 PSMD14 PSMD6 PSMD8 PSME2 PSMG1 PSMG4 PTF1A PTMS PTN PTP4A2 PTPRE PUF60 PUM3 PWWP3B PXN QKI R3HDM4 RAB11A RAB21 RAB2B RAB32 RAB3IP RAB4A RAB5B RAB5C RAB9A RABGEF1 RABGGTA RAD1 RAD21 RAD51C RALBP1 RALY RAMP1 RAMP2 RAP1B RASGEF1B RASGRP3 RASSF3 RB1CC1 RBBP8 RBM22 RBM25 RBM26 RBM3 RBM38 RBM4 RBM4B RBMS1 RBMX RBPMS RCBTB2 RCC2 RCN1 RCN2 RCOR1 REC114 REEP2 RERG RFC4 RFESD RGS1 RHOA RHOU RIF1 RIGI RIN2 RLF RLIG1 RNASE1 RNASEK RNF11 RNF145 RNF19A RNF19B RNF34 RNF38 RNH1 RNPS1 RO60 ROMO1 RPA2 RPAP3 RPF1 RPL39L RPN1 RPP30 RPRD2 RPS13 RPS26 RPS27L RPS5 RPS8 RRAGB RRAS2 RRP9 RSF1 RSRC2 RSU1 RTCA RTRAF RUFY2 RUMY4 RUNX1T1 S100A10 S100A11 S100Z SAMD4B SARAF SATB1 SBDS SC5D SCAI SCAMP2 SCARB2 SCCPDH SCGB3A2 SCLY SCX SCYL1 SDHD SDK1 SEC11A SECTM1 SELENOP SELENOT SENP6 SEPHS1 SEPHS2 SEPTIN11 SEPTIN2 SEPTIN8 SERBP1 SERINC1 SERINC2 SERP1 SERPINE2 SERPINH1 SESN1 SESTD1 SETD6 SETDB2 SF1 SF3B1 SGK1 SGO2 SGSM3 SH2D4A SH3BGRL SHISA5 SHLD1 SHTN1 SIRAL1 SKI SKP1 SLC12A2 SLC1A6 SLC25A17 SLC25A33 SLC25A37 SLC25A4 SLC26A6 SLC26A8 SLC27A5 SLC29A1 SLC2A3 SLC35A1 SLC35B1 SLC35F2 SLC39A7 SLC3A2 SLC4A1AP SLC4A7 SLC71A1 SLC7A8 SLC7A9 SLMAP SMAGP SMAP1 SMARCA2 SMC2 SMC4 SMG7 SMIM7 SMNDC1 SMPD3 SMYD3 SNAI1 SNAPC1 SNAPC5 SNAPIN SNRNP200 SNW1 SNX29 SNX3 SNX4 SOAT1 SOCS3 SOHLH1 SOS1 SOX17 SOX18 SP100 SP110 SP2 SPAG5 SPARC SPARCL1 SPATA6L SPC25 SPCS2 SPCS3 SPG21 SPOCK3 SPR SPRING1 SPTBN1 SPTLC2 SQOR SREK1IP1 SRGN SRP14 SRP19 SRP54 SRPK1 SRSF1 SRSF4 SRSF5 SSBP3 SSBP4 SSH2 SSR3 ST13 ST8SIA1 STAT1 STEEP1 STK31 STMP1 STOML2 STRADB STRBP STT3B STUB1 STX7 SUDS3 SUGP1 SUGT1 SULF2 SUMO1 SUMO2 SUMO3 SUPT20H SUPT3H SURF4 SVEP1 SVOPL SWAP70 SYNE2 SYT17 SYTL3 TACC1 TAF11 TAF15 TAF4B TAF5 TAF5L TAF9 TAFA4 TAGLN TAGLN2 TAMALIN TAMM41 TAX1BP3 TBC1D17 TBC1D23 TBC1D7 TBCD TBL3 TBPL2 TCAIM TCEAL4 TCF25 TCF4 TCOF1 TDP1 TDRKH TDRP TEKT5 TESC TESMIN TEX10 TEX9 TFAM TFB1M TFG TGOLN2 TGS1 THBD THBS1 THNSL1 THRB THY1 TIMM10 TIMM44 TIMP1 TIMP3 TINAGL1 TIPIN TJP1 TLE1 TLE5 TLN2 TM7SF2 TMBIM4 TMED9 TMEFF2 TMEM106C TMEM107 TMEM131 TMEM14A TMEM14C TMEM242 TMEM256 TMEM39B TMEM41A TMEM45A TMEM50A TMEM50B TMEM60 TMEM69 TMEM87A TMEM97 TMSB10 TMSB4X TNFRSF1A TNFSF10 TNRC6B TOMM40 TOMM5 TOP1 TOP2B TPM1 TPM2 TPM4 TPRKB TPST2 TRA2A TRA2B TRAF2 TRAK1 TRAP1 TRAPPC5 TRAPPC8 TRIM33 TRIM44 TRIO TRMT1L TRNT1 TSPAN4 TSPAN7 TSPAN9 TSPO TSTD1 TTC3 TTC9C TTK TUBA4A TUBB TUBB4B TUBB8 TWIST1 TXN2 TXNDC5 TXNIP TXNL4A TYROBP UAP1 UBB UBE2C UBE2E2 UBE2L3 UBE2S UBL3 UBXN11 UCMA UCP2 UGP2 UNKL UPF1 UQCR11 URI1 USF2 USP10 USP11 USP14 USP15 USP18 USP4 USP46 USP48 USP5 UTP18 UTRN VAMP5 VAMP7 VBP1 VCAN VCF2 VDAC3 VEGFA VMA21 VMAC VMP1 VPS13B VPS35 VPS37B VRK1 VTA1 VWF WARS1 WASF2 WASL WDR1 WDR26 WDR45B WDR46 WDR76 WDR82 WNK1 WRAP73 WSB1 WWTR1 XAB2 XAF1 XPO1 XRRA1 XTBD1 YAF2 YBX1 YBX2 YDJC YLPM1 YTHDF1 YWHAZ ZAR1 ZBTB17 ZBTB33 ZC3H14 ZC3H8 ZCCHC12 ZCCHC8 ZDHHC4 ZFAND2A ZFAND3 ZFAND5 ZFP36L1 ZFP36L2 ZFPM1 ZFPM2 ZFX ZFYVE9 ZMYM4 ZMYND8 ZNF106 ZNF215 ZNF217 ZNF227 ZNF256 ZNF318 ZNF397 ZNF473 ZNF501 ZNF586 ZNF600 ZNF626 ZNF677 ZNF689 ZNF765 ZNF766 ZNF93 ZRANB2 ZSCAN26 ZUP1 ZWINT
